Paper: PMC4896960
Source: Rummagene, which extracts columns of genes from supplementary tables. Genes are given as human symbols even where the study used another organism, and not in the table's order.

Column: fpsyg-07-00857.nxml--Gene_abbreviation
Caption: Table **1**  Genes of the human dopaminergic and serotonergic systems putatively under natural selectionHTR2ASLC6A4TPH1SLC6A3DRD2DRD3DRD4COMTMAOAMAOB
Genes (10): DRD2, COMT, SLC6A4, DRD3, HTR2A, SLC6A3, DRD4, TPH1, MAOB, MAOA
